Gene lists read by software from the paper's tables and supplementary files (Rummagene). Names were converted to human gene symbols, whatever the organism studied; row order is not kept.

Genes (1047): TSPAN31, SCN3A, FCGR2A, CDK2AP1, STMN1, H1-4, BNIP3, VCAN, CHPT1, EEF1A2, KLRC4, PCDH9, NICOL1, TREM2, ZAP70, NPL, TMEM119, CHD7, FXYD6, RPL19, LCK, PSMA2, ERH, ITK, ETS1, TTN, ANXA2, LAIR1, SOX11, KDM1A, NIBAN3, EIF3G, DAPP1, CYP51A1, PLAUR, LGALS1, DCX, PLAAT4, CXCL2, TIMP2, MYO6, ARF6, OLR1, CTNND2, MAP2, APOC1, CLEC5A, SHD, GPC2, HNRNPAB, EEF1AKMT3, SGK1, SMAP2, FIBIN, MBD6, ANXA1, GLO1, SEPTIN1, METRNL, SAT1, SCD5, CCL4L2, RBM38, PDE4DIP, HLA-DRB5, NLGN1, GMFG, FGF12, LGMN, GNB4, DHRS9, FSCN1, UCHL1, G0S2, CLIC4, MYC, SERPINE2, POLR2F, LAP3, PRDX1, EPSTI1, RGS16, BCL2A1, PTOV1, PTMS, TBX21, CHCHD2, BACH2, P2RY13, C1QL1, BIN2, IFITM2, CLEC2D, EPB41L2, FMNL2, SOX9, MAD2L2, FKBP11, MDM2, IGF2R, LAT, PSIP1, PRKDC, LSM4, RHEB, ITGB8, SEL1L3, FOS, NR2F1, METTL1, BANK1, FYN, NCAN, JUND, RAP1B, IRAK3, MT1F, EZR, SERPINF1, MS4A7, LGALS9, SIGIRR, KLRC2, PARP8, DAB2, CADM4, NPC2, NUP214, MAFB, CDKN2A, TALDO1, HLA-DMA, SH2D1B, IL2RG, IGFBP7, C3AR1, IFT25, TNFSF13, EGR1, RTL8A, GPSM2, BIN1, UPP1, MACROD2, CITED2, TUBA1A, LPL, STAG3, CD59, TSPO, KCTD12, KLRF1, LHFPL2, TPGS2, ARL4C, ALDH7A1, CKB, ZFP36L2, HSPA2, C19orf38, HNRNPR, SIGLEC10, GRID2, FCRL5, CDH2, RTN3, PPP1R14B, IER3, KLHL23, GNAI1, BCHE, APOC2, GNLY, PYCARD, PGRMC1, IGFBP5, DNAJB1, CSF3R, MYO1E, KLRG1, CAPG, ALOX5AP, C1orf162, MEF2A, IRS2, GLCCI1, NTRK2, FCGR2B, POU2AF1, MGST2, LAPTM4B, RAC2, CNN3, TIMM50, CTSH, TYMP, TNFRSF13B, TFEB, CXCL8, LY86, SEPTIN2, PRDM1, IL1B, RAB31, CHST2, ATP6V0C, CSF2RA, BLVRB, MAPK1, PHF14, SPN, PTN, APOE, SYK, CD37, GZMA, NME4, CDK6, DMXL2, ISG15, TSC22D4, HSP90AB1, ACTN4, AKNA, MLF2, GRIA3, BMERB1, ASCL1, S1PR5, SORL1, H1-3, TMIGD2, TBC1D10C, CCT6A, ZFP36L1, ADGRE5, GM2A, DPYSL3, GZMM, MT3, MAGED1, TNF, MT1X, FAM110B, AREG, SCPEP1, SAMD3, FABP5, PPP1R14A, CALM1, A2M, ACAP1, DGKZ, LPCAT2, CFD, RBP1, TLE5, LILRB4, CALCRL, IFNGR1, CXXC5, HAMP, GTF2I, LIPA, PYGL, TSFM, ITM2C, CCDC88A, SNX2, S100A6, UBXN11, IFITM3, NFIB, PLSCR1, NFKBIZ, SDCCAG8, SPON2, CDA, RGCC, ENHO, PTPRZ1, CD4, PDK4, GRIA4, C5AR1, PCDHGC3, CYFIP2, NDRG2, NME1, PTGER2, FEZ1, CYTL1, FOSB, FGFBP2, CD3E, SULT1A1, TGFBI, SCRG1, GPM6B, SERPINA1, FTH1, DENND5A, CTDSP2, OLIG1, ATP5F1E, CD86, PRKAR2B, DOK2, S100A8, APC, MS4A6A, CKS2, IFI30, ATF3, CUEDC2, NCAM1, CD48, CD8A, LIME1, NCF2, HVCN1, IL2RB, HAVCR2, SPIB, CDC50A, KLF10, POU2F2, ABHD17A, CLIC3, GZMK, CD2, NDUFS5, SERPINE1, TPD52, PIH1D1, CD93, ZBTB20, CDK4, APLP1, ASAH1, IFI44L, CD1C, TYMS, JAML, EGFR, KHDRBS3, CA10, METRN, SLC1A3, FCGBP, NFKBIA, CD72, BTG2, PCSK1N, NKAIN4, SOCS6, CTSB, IL32, CD84, FOLR2, LGALS3, SPOCK2, HEY1, CCL3, IFIT2, H3-3A, LST1, PYHIN1, IGSF6, BST2, PMP2, TSC22D3, RAN, TMEM176A, S100A12, SLC44A1, GAS6, MERTK, MARCKS, ATP6V1B2, MNDA, TSPAN33, CD163, ANAPC11, CCL4, CD3G, TTYH1, ENAH, TSC22D1, PALD1, CCND2, CD74, CNTN1, PODXL2, PIK3R3, YWHAE, C3, NES, SERPING1, UHRF1, TUBB4A, RAB11B, HLA-B, LPAR6, ELL2, GSTA4, ACSL1, ID4, BRI3, ITGAV, SLC22A17, SLC39A6, NOVA1, FLNA, ZNF318, RBP7, GABARAP, SHTN1, GALNT13, SELENOW, ETS2, SPTLC2, LRRN3, ITGA4, PSMB5, CEP15, ITGAL, SYNE2, COXFA4, RPS18, SUN2, NR4A3, CD19, CTSZ, PRMT2, CXCR4, CST7, CLIP3, HMGB3, HCST, HSP90AA1, THBS1, PRF1, TMSB4X, BZW2, TMEM59L, MAP1LC3A, TOX3, SLC25A6, NFIA, IL13RA1, MYH10, CEBPD, RARRES2, CD63, LRP1, CD302, IRF8, CST3, DDIT3, PDLIM1, ADAP2, LPAR5, FLT3, CFP, RGS10, OTUD1, TCF4, DNAJB11, HSH2D, ANXA5, CPM, OLFML3, CTXN1, ZFHX3, KIR2DL3, CD44, CD14, CRTAP, JPT1, PEBP1, KLF6, RASSF4, FTL, IL1R2, MX1, BMP2K, GATM, PADI2, GSN, MCL1, SAP30, RPS11, VASH1, TMEM176B, GADD45G, LRP1B, CD247, BEX1, RPS8, KIF5C, ITGB2, LMNB1, TXNIP, NOTCH2, IL6ST, CD68, IFI6, SYTL3, STMN2, TMEM100, THY1, FCRL6, SPARCL1, FAM171B, NDUFA13, CCDC124, PDCD5, GRIA2, RHOB, RBFOX2, POP7, ARHGEF1, TUBB4B, GAA, ADAMTS2, BCAN, RCN1, CSPG5, BHLHE41, SPP1, TCL1A, AP1S2, TNFSF13B, HSBP1, PPT1, LTA4H, RPS2, CTSS, APBB1IP, HLA-DOB, SEMA4B, PHLDA1, DLL3, CREG1, PGD, HSPD1, CD36, TOB1, HLA-DQA1, RNF130, YWHAG, TRIM24, FRMD4A, CSF1R, HSPB1, NSG1, LMO4, TSPAN13, CALD1, SEPTIN9, MFSD1, DBNDD2, PRRX1, AIF1, VSIG4, DUSP21, PRDX2, RCSD1, PKIA, LHFPL3, HLA-DRB1, CD9, GRN, SYTL1, CENPF, SNX9, C1QA, DNER, KLHL7, KCNQ2, MMP16, PDE4B, ATP1A3, SYNE1, H2AZ1, PXN, APP, TCF7, CEMIP2, NPDC1, STXBP2, RPS5, PLPPR1, CCL5, JUN, RNF144B, RNASET2, PARP14, OAS1, JAK1, TKT, TNFAIP3, DCLK2, GALNTL6, CTNNA2, SERPINB1, PNMA1, DTNA, PTPRE, GPNMB, RPLP0, ERP29, PER1, CBR1, CENPU, CEBPA, PLEK, TTC3, NINJ1, ZNF462, PEG10, NDUFA11, TLE1, ARL4A, CLEC7A, NCR3, ADAM8, LDHB, CASK, DDR1, VEGFA, VSIR, NLRP3, GADD45B, TIMP1, STAT1, SKAP1, ZNF428, HMGN2, RGS1, CD3D, LGALS3BP, AKR1C3, CTSW, EEF2, GZMB, SOX4, SPTBN1, IFIT3, CBX3, TPST2, FCN1, SNTG1, NKG7, PTAFR, ANXA6, NR4A1, UBE2H, CD79B, TGFBR1, TCEAL4, RPS29, MX2, DCTN2, STAB1, YWHAQ, KIF5A, HOPX, ARHGAP9, FHL1, CDKN1A, RPS27, DBN1, SLCO2B1, IFT57, RPL11, CD7, RALGPS2, GAS7, AOAH, SEMA5A, BCL3, CD79A, CCND1, TNFAIP2, MEST, RPL18, ATP6V0B, FCRL1, NAGK, DENND3, NCF1, ATCAY, EMB, FPR1, CAMK2N1, MAPT, PAFAH1B3, CD24, MPEG1, TBCB, AP1B1, RND3, FERMT1, IL18, KIFAP3, CDKN2C, TUBB, SNX10, ITM2B, EEF1B2, THEMIS, POLD2, ARL6IP1, HLTF, NHERF1, RPL39, GAPDH, TMIGD3, BASP1, TUBB3, GLDN, TMEM14C, PAX5, SYT1, HSPH1, CDC34, CMC1, TUBB2B, RANBP1, TBXAS1, CLU, STX11, SLC2A5, OLIG2, LSP1, CLEC4E, CXADR, CRMP1, PLXDC2, PLBD1, ALDOA, CD83, DPP6, CSNK1E, BEX3, RNF125, TYROBP, P2RX5, SDC4, RDX, GNG2, AP1S1, SIRT2, APLP2, YWHAH, RPL18A, KLRK1, DPF1, TXN, SWAP70, AXL, RPS4Y1, GFAP, CTSL, ATP6V1F, CD6, TCAF1, RILPL2, ZEB1, GAP43, RTL8C, NRGN, CCL3L1, UBE2S, GPR34, RPS4X, CSTA, GCSH, FADS1, DUSP2, LRP11, NETO1, LYAR, CD52, WIPF1, HSPA1B, LILRB3, RPSA, DOCK4, TLR2, PFN2, PRKCH, SFPQ, MGST1, HEBP2, SPI1, BLK, PLAC8, HLA-DRA, SMCHD1, PTGDR, DNASE2, AHNAK, WASL, RAC1, LYZ, LRRN1, SEZ6L, MARCKSL1, H1-0, EGR3, NREP, LILRB2, KLRB1, TNR, PON2, JDP2, FMC1, ASRGL1, SEPTIN7, GOLIM4, EREG, MSN, S100B, CYTIP, MS4A4A, C2, CNN2, ST6GAL1, CYFIP1, LSAMP, HES6, ILF2, CD81, ISG20, NCR1, NSG2, LILRA4, ICAM1, EEF1G, PDXK, NRCAM, C12orf57, NAV1, PLPP3, CSTB, MEGF9, C1QB, POU3F3, RESF1, S100A11, MYO10, DST, MIF, RPS21, SRGAP2, SLC11A1, HDAC2, CPE, FCER1G, OLFM2, ASGR1, CADM2, RPL8, BTG1, GOLM1, FCRLA, RPAIN, HNRNPA2B1, NAMPT, S100A9, SCARB2, C1QC, TUBB2A, DUSP1, AFF3, ID3, SYNGR2, CLASP2, LILRA2, POU3F2, MLLT11, MCTP2, TNFRSF13C, KIF1B, RAMP1, PPP1R15A, SH2D2A, CD8B, SLC25A4, SOX6, MAGI2, HLA-DPA1, PLD4, LCP1, RPS3, NASP, EBI3, SOX2, MEF2C, DYNLL1, TSPAN3, TTC38, HSPA1A, EFHD2, MDK, CEP78, P2RY12, PLIN2, FABP7, MYL12A, CH25H, HTRA1, FCMR, FADS2, KLRD1, COTL1, CYBB, LITAF, RHOBTB3, PIP4K2A, CTSD, PSAT1, GNAS, RNASE1, CAMK2D, ICAM3, UNC93B1, TSPAN7, SKIL, S100A4, DSEL, LILRA5, GPM6A, RUNX3, GLUL, KCNMA1, NFIX, IL7R, MATK, LHPP, KIF21A, CD96, GZMH, AASDHPPT, FAM181B, CX3CR1, ATP1B2, HMOX1, UBE2E3, SOX10, PTPRC, CPNE3, PTPN4, SIGLEC8, TUBA4A, PFN1, LMO2, SCG3, FCRL2, EMILIN2, H4C3, HLA-DQB1, SCIN, SLC8A1, AHR, AKR1A1, AGTRAP, CD5, DPYSL2, LSM7, CASTOR2, SGCB, FCGRT, KIR2DL4, TCEAL2, RHOH, CHCHD10, ETV1, YBX3, NOP53, PHYHIPL, DBI, NRXN1, LTB, SEM1, TRIM9, BAALC, TGFB1, ACTG1, FNBP1L, NHP2, PLTP, CD22, ANXA11, KLF2, MSR1, ZFAND5, HLA-DPB1, SOD2, COX7A2, PHGDH, LIMS1, PRSS23, MAP1B, LIMA1, MCM7, PLP2, SRI, FCGR1A, C1orf54, GNG5, QKI, CRIP1, SYT11, FGR, SOX8, IFITM1, CXCL16, SMARCA4, HLA-DMB, LTC4S, REV3L, FOXP1, TXK, SPATS2L, S100A10, INSM1, IGFBP2, ATP6V0E2, TM6SF1, OSBPL5, IFIT1, OAZ1, OMG, PSAP, MS4A1, RHOC, CCND3, CLEC12A, TUBA1B, TCF12, VIM, RTN4, ODC1
Column: 12672_2025_2235_MOESM1_ESM.xlsx-Marker-Unnamed_0

Genes (1042): NLGN1, RAMP1, PLPP3, FXYD6, CSF1R, SRI, GMFG, NUP214, AHNAK, ACAP1, GAA, BLK, GRIA3, GNAI1, RNF144B, GFAP, HMGN2, GPR34, METRNL, ALDOA, MEST, ASCL1, UBE2H, PHYHIPL, TNR, TXN, MX1, BCAN, C3AR1, NR4A1, IL2RB, KCTD12, JAK1, GZMB, DTNA, ATP1A3, TNFSF13, RPS18, CRTAP, JUND, JDP2, GNLY, NCF1, STMN1, SLC22A17, MT3, CLEC7A, OLFM2, OLIG2, PMP2, MARCKSL1, CLEC12A, ATP6V0E2, RPS3, CEBPA, RTN4, AP1S2, HLA-DRA, KLF6, PLIN2, WIPF1, CLIP3, EEF1B2, NAV1, FMC1, PLSCR1, SERPINB1, JPT1, RPLP0, AREG, MCL1, SLC25A4, SH2D2A, FAM171B, PPT1, PALD1, FRMD4A, HNRNPR, LGALS3BP, TUBB2A, LSM7, ARF6, ANAPC11, FLNA, CYP51A1, CDKN1A, RILPL2, GRIA4, RBP1, CTSB, NSG1, RBP7, SNX10, ZBTB20, MSR1, MGST2, ALOX5AP, CCL3L1, IFT57, PGD, KLRC4, FCRL6, TCF4, RPSA, CD48, CAMK2D, CXCL8, AXL, LST1, DUSP2, GADD45B, TOX3, BNIP3, SYT1, S100A8, EBI3, BMERB1, LILRB2, KIF5C, S100A6, SEPTIN9, TREM2, ZFP36L1, ATP5F1E, LRRN1, IRF8, GRIA2, TSC22D4, TRIM9, MIF, ELL2, HDAC2, FKBP11, ILF2, DOCK4, TCAF1, APLP2, RPS2, ITGB8, HEY1, CD19, CD84, KIF5A, MAP2, TCL1A, FCGR2A, RESF1, PRKDC, POU3F3, DBI, ACTN4, CLEC4E, S100A11, CDC50A, HSPD1, TOB1, CUEDC2, CDA, CD1C, APBB1IP, RPS21, FCMR, GSTA4, MAPK1, NREP, SIGLEC10, DST, CXCL16, CTSW, ANXA1, MAP1B, TBC1D10C, KLF2, PARP8, SPN, DPF1, CLEC2D, CD83, HSP90AB1, GZMA, FABP7, IGF2R, CNTN1, MERTK, CHPT1, SPIB, GRN, TNFSF13B, ERP29, TMEM176A, PLAC8, LMO2, HSPA2, CENPF, CBR1, TNFAIP2, FCER1G, UPP1, PTN, POLD2, DPYSL2, ADAMTS2, CD24, MCM7, CTSL, IGFBP2, MYH10, HLA-DQA1, LDHB, SOX10, TUBA1B, VCAN, PRDM1, RHOBTB3, PRKCH, BEX3, IFIT2, SFPQ, NAMPT, CD9, MS4A1, QKI, NFKBIA, SERPINA1, DENND3, CSF2RA, GZMK, BMP2K, UCHL1, RPL11, SEPTIN7, DNASE2, PLEK, S100A4, SCG3, TXK, KHDRBS3, CCND1, PGRMC1, SERPINE2, PTPRC, PRMT2, SCIN, SEM1, CD3G, NPL, CXXC5, BTG1, APOC1, CALCRL, EMB, ODC1, CD8B, CXCR4, PFN2, IL18, NR4A3, ASAH1, LY86, RCN1, RCSD1, RHOH, CLU, TCEAL2, ATP6V0B, SLC8A1, OLFML3, CYFIP1, CSF3R, DSEL, TSPAN33, ARHGAP9, CD63, PEG10, MEF2C, CD302, DENND5A, LRP1, TMIGD3, RPL19, BRI3, DYNLL1, TMEM119, PDK4, CTSZ, H1-3, HEBP2, DOK2, ETS2, DGKZ, LHFPL2, GAP43, INSM1, CCDC124, H3-3A, FLT3, CHCHD10, OLR1, GALNT13, AKR1C3, LHFPL3, TYMS, OAS1, POU2F2, CTSD, BIN2, SLC1A3, TM6SF1, MAPT, RPL8, OSBPL5, UNC93B1, MAFB, IFITM1, SCARB2, MYO6, PRRX1, TPST2, IRAK3, HLA-DRB5, GPSM2, TSPO, CD3E, TUBA4A, ITGAL, CNN3, LAPTM4B, RAC1, FOSB, CXADR, SLC25A6, CDK2AP1, THY1, PHLDA1, CDC34, RPS29, BASP1, FABP5, PDXK, METTL1, FCGR2B, LGALS1, IL1R2, LPAR6, PLP2, SNX2, NDUFA11, SIRT2, RND3, RPL39, MCTP2, RAP1B, FAM181B, TUBB, KIR2DL4, TBXAS1, COX7A2, MYO10, G0S2, KLRC2, GNG5, HSPH1, MDK, ATP6V1F, EGR3, ENAH, SPOCK2, GLDN, PADI2, LHPP, EEF1G, JAML, UBE2E3, IFI6, CREG1, TFEB, NRXN1, GOLM1, ASGR1, RPS4X, KCNQ2, NPC2, PLBD1, HAVCR2, IL1B, FCRL5, CKB, HNRNPAB, C3, CASTOR2, H1-0, PIH1D1, NDUFS5, GSN, NME4, S100A10, VSIR, EPSTI1, GNB4, RNF130, C19orf38, DPP6, RPAIN, TSC22D3, CDKN2C, ACSL1, ATP1B2, OLIG1, NAGK, ZNF428, AP1S1, MBD6, STX11, FOS, CBX3, RBM38, POLR2F, CCND2, COTL1, MNDA, IRS2, HSPB1, S100A12, APP, ARL6IP1, ATF3, LMNB1, CASK, SPTBN1, HNRNPA2B1, EEF1A2, GPC2, SGK1, IL13RA1, ZFHX3, PRF1, PPP1R15A, ADAP2, HLTF, NASP, SPTLC2, FADS2, SYK, CDK4, TGFBR1, CST7, RPL18A, HLA-DRB1, RGS10, C1orf54, C1QA, KIF21A, P2RY12, AFF3, SMAP2, RAB11B, CD79B, SGCB, CD81, CALD1, NETO1, BEX1, NCR1, CYTIP, GNG2, PRKAR2B, WASL, IER3, CST3, HTRA1, CPM, CD4, S100B, COXFA4, FEZ1, DBN1, OAZ1, SYNE2, AGTRAP, CDKN2A, DNER, POP7, TXNIP, PAX5, IGFBP7, LILRA4, RANBP1, FOXP1, ADGRE5, PPP1R14A, TUBB4B, DPYSL3, HSH2D, P2RY13, LIMA1, RTN3, C2, CEP78, MAP1LC3A, SEPTIN2, RAN, DDR1, HLA-DPB1, BAALC, DCTN2, ENHO, MLF2, LYZ, TSPAN31, RGS16, SAT1, SIGIRR, SOD2, CSTB, PAFAH1B3, UHRF1, PLPPR1, DLL3, HCST, PTPRZ1, YWHAE, EIF3G, LSAMP, PDCD5, MEGF9, PSAP, NLRP3, PYHIN1, TKT, TUBA1A, CX3CR1, CD8A, ICAM3, FOLR2, FSCN1, MATK, ZAP70, ARHGEF1, MDM2, CD2, DMXL2, VSIG4, CD247, NES, SOX11, GLCCI1, ANXA2, A2M, SOX9, ETS1, UBXN11, TGFB1, CHST2, VIM, H1-4, ARL4A, HSPA1A, TIMP1, SULT1A1, NRGN, HSBP1, EREG, MYO1E, LGMN, FADS1, MYC, CCL3, EGR1, ST6GAL1, EEF2, FHL1, CCL4, SERPINF1, IFNGR1, PEBP1, C5AR1, FTL, AKNA, SAMD3, PDE4DIP, ITGA4, CCL5, BCL3, MGST1, HLA-DPA1, AKR1A1, ANXA6, AOAH, MT1X, SUN2, AP1B1, FNBP1L, CXCL2, SYNGR2, S1PR5, POU2AF1, PFN1, SAP30, APLP1, NDRG2, HES6, CD44, CD22, CADM4, CD3D, TTC3, CSPG5, GLO1, CTSS, RTL8A, TCF12, TUBB4A, LILRA5, LIMS1, RNASET2, ITM2C, TYROBP, ITGB2, LSM4, SPP1, CADM2, TUBB3, NR2F1, SMCHD1, CTNNA2, NICOL1, SLC44A1, SERPING1, SOX4, CYTL1, PCDHGC3, TNF, TMIGD2, BCHE, PLD4, ABHD17A, SYNE1, CDH2, PXN, LTB, ATCAY, TMEM59L, IFIT3, CD68, ITM2B, LRRN3, LILRA2, GZMM, FIBIN, CD74, EEF1AKMT3, PLTP, IFI44L, EFHD2, BACH2, S100A9, RTL8C, PCDH9, PSMB5, LILRB4, CPNE3, TCEAL4, RPS27, H4C3, GNAS, TBX21, PTGDR, CD163, PRDX2, VASH1, SCRG1, ATP6V0C, FTH1, NCR3, PIK3R3, AASDHPPT, FCRL2, NOTCH2, RNASE1, ADAM8, SNX9, PSAT1, PODXL2, PON2, CAMK2N1, TSC22D1, RHEB, CFP, IGFBP5, LILRB3, JUN, MLLT11, NHP2, GADD45G, CTXN1, SCPEP1, SOX8, DCLK2, TUBB2B, GLUL, FCRL1, SH2D1B, FGF12, CD36, TTYH1, ARL4C, NINJ1, DDIT3, RPS11, CLIC3, PTMS, CEMIP2, ZEB1, PRDX1, NOVA1, FAM110B, TGFBI, CD93, HLA-DQB1, TSPAN7, IFI30, HLA-DMB, SOX6, SWAP70, STAT1, IL6ST, LTA4H, HMOX1, AHR, KLRB1, GAS6, ZFAND5, CDK6, KIF1B, CRIP1, CD96, CD7, SEL1L3, DHRS9, FGR, CLIC4, LIME1, SYT11, C1orf162, APOE, NSG2, MYL12A, NHERF1, CTDSP2, BLVRB, GABARAP, RHOB, MS4A4A, LTC4S, RARRES2, CITED2, RGCC, TIMM50, BCL2A1, SORL1, HSP90AA1, ID4, ETV1, SRGAP2, RAC2, TCF7, SPATS2L, FGFBP2, MS4A7, SEMA4B, CD5, NOP53, PTPRE, RHOC, C1QL1, SLCO2B1, SIGLEC8, YWHAG, LMO4, MAGED1, ZFP36L2, RPS5, KLF10, SEZ6L, SHTN1, SPARCL1, TALDO1, LIPA, YWHAQ, PER1, SLC2A5, CD86, HLA-DOB, CYFIP2, IGSF6, TLE1, DAPP1, SYTL1, P2RX5, MSN, IFITM2, KDM1A, ASRGL1, GAS7, RAB31, PYCARD, APC, DAB2, PIP4K2A, MMP16, PHGDH, CYBB, PTOV1, FPR1, DUSP1, ITGAV, PKIA, GTF2I, DNAJB1, CLASP2, ATP6V1B2, PCSK1N, NKG7, FCGR1A, CLEC5A, BZW2, ISG15, SPI1, STMN2, CTSH, KLHL23, NKAIN4, CCT6A, MAGI2, MT1F, RPL18, CRMP1, CEBPD, RASSF4, PSIP1, FYN, ERH, BTG2, FCRLA, TSPAN13, KLRF1, METRN, VEGFA, FMNL2, MACROD2, KIR2DL3, NCAN, HSPA1B, NTRK2, SCN3A, SLC39A6, SCD5, OTUD1, CD79A, GRID2, MEF2A, UBE2S, CKS2, SKAP1, SMARCA4, NME1, CCDC88A, STAB1, CD6, KLRD1, LPL, STXBP2, LCP1, CNN2, ID3, TNFAIP3, BIN1, GZMH, PARP14, THEMIS, LSP1, SNTG1, TYMP, TSFM, REV3L, PDLIM1, CALM1, C12orf57, MAD2L2, RBFOX2, BANK1, YBX3, PDE4B, TNFRSF13C, ISG20, SKIL, ANXA5, PTPN4, SLC11A1, DCX, TMEM100, FCGBP, GOLIM4, RDX, ZNF318, GM2A, PHF14, HMGB3, HVCN1, FCGRT, FERMT1, IL32, PLAUR, SYTL3, HLA-DMA, SELENOW, IL2RG, LAIR1, KCNMA1, LRP1B, SEMA5A, RNF125, MX2, SHD, TNFRSF13B, TMEM176B, LPCAT2, SPON2, CHCHD2, ICAM1, CFD, SEPTIN1, CD52, RPS4Y1, IFIT1, CENPU, YWHAH, KIFAP3, SOX2, PTGER2, CD59, GPNMB, NFKBIZ, TPGS2, CD37, RGS1, CD72, KLHL7, PLAAT4, LGALS3, MARCKS, TMSB4X, CEP15, IL7R, CMC1, PYGL, NRCAM, MPEG1, AIF1, CD14, CPE, SERPINE1, TBCB, CAPG, PLXDC2, PNMA1, RUNX3, NFIB, DBNDD2, CH25H, C1QC, TRIM24, KLRK1, PTAFR, STAG3, PRSS23, PPP1R14B, GPM6B, RPS8, MS4A6A, FCN1, ACTG1, TLE5, EGFR, SOCS6, TTN, APOC2, EZR, H2AZ1, CSTA, GATM, LAT, LITAF, LAP3, CA10, ALDH7A1, NFIA, CHD7, TLR2, CSNK1E, KLRG1, CTNND2, NCAM1, GCSH, LPAR5, TPD52, SDC4, NFIX, MFSD1, TTC38, THBS1, NDUFA13, LYAR, RALGPS2, NPDC1, IFITM3, GALNTL6, OMG, EMILIN2, ITK, GAPDH, HAMP, LCK, CCL4L2, HOPX, BST2, TMEM14C, C1QB, NCF2, EPB41L2, TSPAN3, BHLHE41, SDCCAG8, POU3F2, TIMP2, CCND3, LGALS9, ZNF462, NIBAN3, PSMA2, GPM6A, HLA-B
Column: 12672_2025_2235_MOESM1_ESM.xlsx-Marker-gene

Paper: PMC11977083
